Paper: PMC11877693
Gene lists read by software from the paper's tables and supplementary files (Rummagene). Names were converted to human gene symbols, whatever the organism studied; row order is not kept.

Column: 13195_2025_1703_MOESM1_ESM.xlsx-Supplementary_Table_1-Unnamed_1
Genes (182): DCC, VCAN, ADGRL1, PDYN, GRN, NSG1, CNTNAP4, VGF, ADGRB1, SCG2, VAMP2, CBLN1, FKBP1A, DOCK10, CNTN1, PFN1, APOA4, ALDOC, CDH1, NLGN2, PTPRS, AGRN, NLGN1, LAMA4, EFNB1, NRN1, SORCS3, SRGN, MDGA2, SYT2, OLFM2, CDH13, TPD52, LGI1, SLC6A1, TUBA1A, PENK, LAMC1, PTPRZ1, BCAN, CADM3, PCDH8, SNCA, CNR1, CLSTN1, PTPRT, LAMA5, CDH10, YWHAZ, NTNG1, CAMK2B, LAMB2, HSPA8, NDRG2, FGB, NCAN, SYT1, EPHA7, VAMP3, SHISA6, STX12, ACTG1, RTN4R, SPARC, SEMA4B, NTRK2, VAPA, APOE, GAPDH, RPS27A, LRRTM2, CSPG5, ACHE, EFNB3, EPHB2, ADGRL3, YWHAE, IL1RAP, FGA, CLU, ANXA5, APP, NPTXR, FXYD6, GDI2, LRRC4, IL1RAPL1, CFL1, CADM1, NRCAM, SORT1, FRRS1L, CANX, CALB1, NCSTN, CBLN2, SLC3A2, CDH2, PTN, CLSTN2, FLNA, ACTBL2, PRKAR1A, NRP1, YWHAG, CDH6, L1CAM, AP2B1, VAMP1, SPARCL1, PLXNA4, SEMA3F, NRP2, CDH9, CNTN6, NCAM1, RAB1A, ADAM10, ACTB, GRIA2, ERBB4, PRRT2, GRM4, RAB1B, CNTN2, NPTX1, UBA52, NPTN, EFNB2, NPY, NEFL, SLITRK4, ACAN, MARCKS, NRXN1, DMXL2, NECTIN1, LRRC4B, DAG1, NSF, ACTC1, FGG, AKR1A1, PLG, GPC4, NRXN3, SYT7, C1QL3, SLITRK1, LAMA2, NPTX2, LRRTM4, PCDH17, TNR, GAP43, CACNA2D1, NTRK3, PTPRD, NRGN, CLSTN3, ADAM22, CAMK2A, TRIM3, GPC1, SEMA3A, ADAM23, MDGA1, CDH8, BDNF, LAMP1, SYT4, CDH11, GRIA4, SLITRK3, PTPRF, EPHA4, PTPRN2, OLFM1, ADGRB3, CALY, TNC, ATP6AP1

Column: 13195_2025_1703_MOESM2_ESM.xlsx-Supplementary_Table_2-Unnamed_1
Genes (186): PTPRS, GRIA2, TNR, SRGN, LRRC4B, NCAN, RTN4R, NTRK3, PRRT2, EPHA4, DAG1, VAPA, SEMA3A, APOE, NRN1, NPTN, NLGN2, LAMA2, LAMC1, BCAN, CLSTN1, PLG, DCC, SEMA3F, PCDH8, PFN1, CDH8, CFL1, CACNA2D1, NECTIN1, CDH11, EFNB3, EFNB1, NRGN, RPS27A, LAMB2, PTPRF, GRN, PTPRT, SEMA4B, EFNB2, VCAN, PTPRD, NDRG2, EPHB2, UBA52, CNR1, YWHAH, C1QL3, NTRK2, RAB1A, YWHAG, YWHAZ, LAMP1, FGB, ACTC1, NRP1, CNTN6, ANXA1, SCG2, PDYN, TNC, ADAM10, SORCS3, LRRTM2, SYT2, SLITRK3, GRM4, AKR1A1, CANX, CBLN2, CNTNAP4, SYT1, SORT1, TPD52, ACAN, DMXL2, SHISA6, CADM3, ADGRL1, SYT7, LAMA5, IL1RAPL1, ACTB, VAMP3, SPARC, SKP1, GAP43, ACHE, MARCKS, PLXNA4, NEFL, NPTX1, NRCAM, VAMP2, YWHAE, GDI2, APP, NCSTN, CDH13, ATP6AP1, ADGRB3, PTPRN2, CDH9, PTPRZ1, CADM1, SLC6A1, AP2B1, NRXN1, IL1RAP, NRXN3, ADGRB1, CALB2, CDH1, CNTN2, FGA, NRP2, DOCK10, ACTBL2, NSF, NPY, TRIM3, FGG, SNCA, CDH10, CLSTN2, NPTX2, GPC1, ADGRL3, NSG1, RAB1B, CDH2, PENK, CDH6, FRRS1L, CLU, CLSTN3, OLFM1, GAPDH, ACTG1, LRRC4, VAMP1, FLNA, ADAM22, ANXA5, PRKAR1A, AGRN, GRIA4, PCDH17, SLC3A2, SLITRK1, ADAM23, FXYD6, FKBP1A, APOA4, BDNF, L1CAM, SYT4, VGF, MDGA1, MDGA2, SLITRK4, CNTN1, CBLN1, CSPG5, ERBB4, LAMA4, LRRTM4, NPTXR, STX12, CALB1, HSPA8, EPHA7, SPARCL1, TUBA1A, LGI1, CALY, NTNG1, OLFM2, GPC4, ALDOC, CAMK2B, CAMK2A, NLGN1, PTN, NCAM1
